Paper: PMC10869272
Gene lists read by software from the paper's tables and supplementary files (Rummagene). Names were converted to human gene symbols, whatever the organism studied; row order is not kept.

Column: 41587_2023_1758_MOESM3_ESM.xlsx-SI_Table_2_peRNA_and_AAV_design-Unnamed_2
Genes (6): EMX1 EPHA8 FANCF HBB PRNP RNF2

Column: 41587_2023_1758_MOESM3_ESM.xlsx-SI_Table_3_nicking_guide_RNA-Unnamed_1
Genes (5): EMX1 EPHA8 HBB PRNP RNF2
